Paper: PMC13629002
Gene lists read by software from the paper's tables and supplementary files (Rummagene). Names were converted to human gene symbols, whatever the organism studied; row order is not kept.

Column: v1.xml-Table_4-Patient_histopathology
Genes (8): CD2 CD4 CD5 CD6 CD7 CD8A CD9 MME
